Paper: PMC11380770
Source: Rummagene, which extracts columns of genes from supplementary tables. Genes are given as human symbols even where the study used another organism, and not in the table's order.

Column: 40104_2024_1081_MOESM1_ESM.docx-0-Genes
Genes (11): FADS2, SOD1, HSPA2, SREBF2, GAPDH, LPL, CAT, ACTB, FABP1, CASP6, ACOX1
